Source: Rummagene, which extracts columns of genes from supplementary tables. Genes are given as human symbols even where the study used another organism, and not in the table's order.

Genes (8): LDHB, ATP5F1E, MT-ATP6, MT-CYB, NDUFB8, MDH2, UQCRFS1, NDUFB4
Column: fmicb-09-01889.nxml--Gene
Caption: Table **1**  Expression of energy metabolism associated genesATP5EATP6COX6cNDUFB4NDUFB8CYTBUQCRFS1LDHBMDH2

Genes (278): BICRA, PPP1R35, PGM2, PMS2, RABL3, LGALS9, PAGR1, GNAZ, ANXA2, DICER1, SLC27A1, CELF3, C19orf12, KLC3, NTF3, MIF, CDH10, RGS10, ELF4, DRD3, SSRP1, ITGB1, PLCXD1, CMC4, HPGD, NDUFB4, NPC2, SHISA5, ATF4, SPP1, CCN1, BRI3, TXNL1, TBX1, SIVA1, GPR68, MT-ATP6, RPL17, GPX1, TUBA1B, KRTAP8-1, UQCR11, MT1G, L3MBTL2, ASNS, LDHB, PLEKHA6, PCED1B, CYB5R3, RPS23, CCDC50, RPS10, KIR2DL5A, SYNE1, EPM2AIP1, CREB3L3, CYP3A5, RPS29, TNFRSF12A, PPIA, HNRNPR, S100A13, COL11A2, PSMB1, UQCRFS1, EIF3M, PM20D1, RPS26, FCN3, TACR1, MPZ, ATP5F1E, CCT6A, PCSK6, CDC42, HSPB1, SCN4A, CAST, SLC18A2, RPL36, EIF3H, PATE1, RPL7, MAP7D3, ZNF713, CDC42SE2, RNH1, A1BG, HSPA8, TUBA4A, DNAJA3, HNRNPA1, PAX4, DSTN, AQP1, CCT2, PABPC1, NDUFB8, PPID, PFKP, DTNBP1, UBC, RNF8, TOMM7, AP3D1, RPS13, WNT3, ADAMTS15, HMGN1, MYO6, RPL29, MT1B, LRMDA, PPIAL4A, NUP214, PYY, OGFOD2, CKLF, MMP1, MAB21L2, ACTL8, TMPRSS9, MED10, MET, HLA-C, LIN7C, VPS52, RPL37, SYNPO, TMEM79, PTX3, CYP4F11, PPP4R2, ZC3H11D, CDK4, RSPH9, FAM216B, PTP4A2, ANXA1, BORCS8, UCHL1, CKS1B, TIMMDC1, RPS15A, S100A10, NCOA6, DNAH3, EFCAB3, DBI, NACC1, PRSS21, CXCL14, SPDYE3, S1PR4, NPR1, ST6GALNAC6, BIRC5, RBP1, TAS2R40, FHL2, SEC62, TNFSF9, RPS28, H2BC5, CRELD2, YWHAQ, ALPK1, CSTA, SLC9A6, NOP16, IL6, MT-CYB, PRKG1, GBP6, NDUFAF3, GSTP1, PRDX6, RPS2, ALDOC, RBM8A, INHBA, RPL36A, VHL, RPS6, DPM3, CYP3A7, RPL41, BORCS6, EMG1, OBSCN, TALDO1, PALM2AKAP2, RGR, CCDC88B, EIF3D, RTL8C, HMGB1, TRAPPC12, RWDD4, FUT6, BANP, CLN3, ZNF2, GAS1, CD96, NUCLEOLIN, CDV3, ALKBH1, TRIB3, TSSC4, SLC28A2, HNRNPF, PLK1, PLA2G2D, H4C3, RPL35, PRSS36, FBL, HSD11B1, MT2A, CEACAM5, FTH1, IL4R, MRPL43, SMUG1, TNR, NOP53, ACBD7, TRIB1, ESAM, SNRPC, RPL39, FGF16, CD63, SSR2, RPS7, COX6C, RPL14, TUBA1C, PNCK, SHE, RRP1, SYNGR3, RPL32, HMGB3, MGST3, HSBP1, NBEAL1, MDH2, TUBB6, MZT2B, CEMIP, RAB5IF, AKR1B10, HOMER3, RDH13, APCS, AHNAK, SOHLH1, EN2, PSMC1, SCFD1, RSPH6A, RPS17, TMBIM1, HBM, UBOX5, STATH, POLR2J2, RHCG, ARHGEF15, SLC22A14, GTF3A, CAPN2, CCDC167, LILRB3, RPL18, KLHL17
Column: Table_2.XLS-Hoja1-Unnamed_0
Caption: Supplementary Table **S2**  Microarray differentially expressed genes  Click here for additional data file

Paper: PMC6106620
